Paper: PMC7882428
Gene lists read by software from the paper's tables and supplementary files (Rummagene). Names were converted to human gene symbols, whatever the organism studied; row order is not kept.

Column: main.pdf-5-Unnamed_0
Genes (53): BOC, XCL1, TF, TNFRSF10B, KITLG, TEK, TNFRSF10A, MERTK, NPPB, ANGPT1, CA5A, IL6, CD40LG, VSIG2, STK4, CEACAM8, IL1RN, ITGB1BP2, DECR1, CD84, HAVCR1, TNFRSF11A, ADAMTS13, IL4R, CXCL1, ACE2, PRSS27, SLAMF7, THBS2, PGF, HMOX1, SOD2, IDUA, CTRC, GLO1, SPON2, CTSL, IL17D, ADM, REN, IL36R, SRC, MMP7, TGM2, IL27, IL18, PRELP, PAPPA, PTX3, SELPLG, DCN, PARP1, SERPINA12

Column: main.pdf-6-Protein_Names
Genes (18): CD4, LEP, CCL3, LPL, HAO1, IKBKG, MARCO, MMP12, IL16, FABP2, PDCD1LG2, AGRP, TNFRSF13B, THPO, VEGFD, PRSS8, CCL17, SORT1

Column: main.pdf-9-Unnamed_0
Genes (67): DFFA, PRDX3, HEXIM1, IRF9, CLEC4D, HSD11B1, IL12RB1, PRDX5, TRIM5, KLRD1, CNTNAP2, IL5, CD28, SRPK2, LILRB4, IL10, CKAP4, CCL11, KRT19, CXADR, NF2, CDSN, BIRC2, LAG3, KPNA1, PIK3AP1, HCLS1, SPRY2, ITGA6, DGKZ, STC1, ZBTB16, NTF4, PSIP1, NFATC3, CLEC4C, BACH1, PPP1R9B, ARNT, IRAK1, PADI2, EGLN1, CLEC4G, JUN, ITGB6, FXYD5, FAM3B, EIF5A, CD83, DCTN1, FCRL3, FGF2, PTH1R, TRAF2, CLEC4A, EDAR, DAPP1, EIF4G1, IRAK4, CLEC7A, PRDX1, TANK, SH2B3, PRKCQ, HNMT, IL6, GLB1

Column: main.pdf-10-Protein_Names
Genes (25): TREM1, LAMP3, MASP1, CXCL12, AREG, DPP10, LY75, RIGI, PLXNA4, GALNT3, BTN3A2, SH2D1A, IFNLR1, ICA1, DCBLD2, ITM2A, MILR1, TRIM21, NCR1, MGMT, SIT1, CLEC6A, FCRL6, TPSAB1, ITGA11

Column: main.pdf-12-Unnamed_0
Genes (59): IL20RA, CCL7, CCL19, TGFA, CXCL9, TNFRSF11B, IL18, AXIN1, NGF, IL4, S100A12, STAMBP, IL7, HGF, NRTN, CDCP1, ARTN, CCL20, CD5, CD244, CCL4, CCL11, CCL23, IL13, CST5, OSM, IFNG, IL10, SULT1A1, IL2, ADA, SIRT2, TNFSF14, CXCL8, TNFSF11, CXCL6, CD40, IL17A, VEGFA, LIFR, CXCL5, IL6, LIF, TNF, DNER, IL5, GDNF, CCL2, IL2RB, TSLP, TNFSF10, IL10RA, CCL8, IL33, CD8A, IL17C, CXCL10, CXCL11, CXCL1

Column: main.pdf-13-Protein_Names
Genes (18): IL12B, LTA, CCL13, TNFRSF9, CX3CL1, CCL3, SLAMF1, CCL28, CSF1, KITLG, CD274, IL10RB, MMP10, CCL25, NTF3, FGF19, CD6, TNFSF12

Column: main.pdf-15-Unnamed_0
Genes (55): LAIR2, NMNAT1, SIGLEC1, MSR1, CD300C, FLRT2, GDNF, CD200, MAPT, PLXNB1, EPHB6, CADM3, CD38, DDR1, CNTN5, PLXNB3, NAAA, FRZB, WFIKKN1, ACVRL1, TNFRSF12A, UNC5C, NGF, BCAN, PRTG, CLEC1B, NCAN, RGMA, ROBO2, NRP2, CDH6, HAGH, JAM2, CPA2, EZR, CRTAM, SCARB2, SMPD1, RSPO1, CSF2RA, LAYN, SMOC2, PVR, MDGA1, LXN, NBL1, DRAXIN, VWC2, EDA2R, MATN3, LAT, EFNA4, RGMB, NTRK3, TMPRSS5

Column: main.pdf-16-Protein_Names
Genes (20): CTSS, CDH3, TNFRSF21, GFRA3, CPM, TUBGCP5, NTRK2, GZMA, ASAH2, CLEC10A, CD200R1, CTSC, SCARF2, PDGFRA, MANF, SPOCK1, SCARA5, TNR, CD300LF, KYNU

Column: mmc1.docx-0-Protein_Names
Genes (72): TNFRSF13B, CXCL1, MARCO, HAO1, TNFRSF10B, XCL1, ADAMTS13, TF, REN, IKBKG, ADM, PAPPA, SLAMF7, PGF, ANGPT1, HMOX1, PARP1, CD40LG, SORT1, NPPB, SPON2, TNFRSF11A, SERPINA12, SRC, IL17D, IL6, CEACAM8, DCN, IL27, FABP2, CD84, PTX3, IL4R, VSIG2, PRSS8, IDUA, IL36R, CCL17, KITLG, MMP7, PDCD1LG2, THPO, AGRP, TGM2, CCL3, IL1RN, PRELP, SELPLG, THBS2, HAVCR1, VEGFD, CTRC, DECR1, CA5A, ACE2, MERTK, TEK, LEP, AMBP, ITGB1BP2, GLO1, IL18, PRSS27, BOC, CTSL, SOD2, CD4, IL16, LPL, TNFRSF10A, MMP12, STK4

Column: mmc1.docx-1-Protein_Names
Genes (92): AREG, ICA1, SH2D1A, NTF4, CLEC7A, IL6, KPNA1, IL12RB1, DCBLD2, TRIM5, CDSN, JUN, KRT19, KLRD1, CCL11, FCRL6, PIK3AP1, IRAK1, LILRB4, CKAP4, EGLN1, TREM1, PTH1R, SPRY2, MILR1, LY75, HNMT, PLXNA4, PRDX1, PSIP1, CD28, DPP10, LAMP3, ZBTB16, ITGB6, SH2B3, EDAR, IRF9, IRAK4, CLEC4A, DCTN1, DAPP1, EIF5A, PRKCQ, SRPK2, GLB1, HCLS1, IL10, CLEC4D, CLEC4G, NFATC3, PPP1R9B, CXADR, STC1, BACH1, CLEC6A, TPSAB1, ARNT, EIF4G1, FXYD5, LAG3, DGKZ, BIRC2, TRAF2, SIT1, CNTNAP2, MASP1, PADI2, IL5, FAM3B, NCR1, PRDX5, MGMT, RIGI, NF2, CLEC4C, CD83, HSD11B1, ITGA11, BTN3A2, PRDX3, IFNLR1, TRIM21, DFFA, GALNT3, TANK, ITM2A, CXCL12, FCRL3, HEXIM1, FGF2, ITGA6

Column: mmc1.docx-2-Protein_Names
Genes (77): TSLP, ARTN, TNFRSF11B, IL20RA, CCL2, SULT1A1, IL17A, IL10RB, CCL19, CCL20, CCL11, CXCL5, TNF, IL6, MMP10, IL10, CXCL8, CD244, IL33, CDCP1, CCL23, TNFSF12, LIF, CXCL11, IL5, TNFSF14, ADA, CD274, TNFSF10, CD6, IL13, IFNG, NGF, IL2, IL17C, CCL7, CCL25, IL7, IL2RB, CXCL1, VEGFA, CXCL10, CD5, CXCL9, SLAMF1, CCL4, CST5, CCL3, TNFRSF9, AXIN1, LIFR, IL10RA, CD40, NRTN, TGFA, LTA, CD8A, TNFSF11, STAMBP, IL12B, S100A12, NTF3, IL4, CSF1, HGF, GDNF, OSM, CCL28, CX3CL1, CCL8, FGF19, IL18, CCL13, CXCL6, KITLG, SIRT2, DNER

Column: mmc1.docx-3-Protein_Names
Genes (75): TUBGCP5, HAGH, UNC5C, TMPRSS5, TNR, SPOCK1, PVR, LXN, PLXNB3, EFNA4, CLEC1B, CTSC, DRAXIN, CADM3, CD38, CSF2RA, SCARB2, GZMA, SCARA5, CDH3, RGMB, GFRA3, NTRK2, NRP2, CLEC10A, BCAN, CDH6, CNTN5, SCARF2, NGF, KYNU, DDR1, EDA2R, PRTG, EPHB6, NAAA, LAT, PDGFRA, CD200R1, TNFRSF21, RGMA, CD300LF, MDGA1, PLXNB1, RSPO1, MATN3, NBL1, CTSS, JAM2, FRZB, TNFRSF12A, NCAN, CD300C, MANF, LAYN, EZR, VWC2, ASAH2, MAPT, SIGLEC1, ROBO2, NTRK3, SMOC2, FLRT2, CPM, MSR1, WFIKKN1, CRTAM, NMNAT1, CPA2, ACVRL1, SMPD1, GDNF, CD200, LAIR2
